Paper: PMC3637253
Gene lists read by software from the paper's tables and supplementary files (Rummagene). Names were converted to human gene symbols, whatever the organism studied; row order is not kept.

Column: pone.0062705.s001.doc-0-Gene
Caption: up-regulated during mouse fetal development [21] and mouse embryonic stem (ES) cell differentiation [22] (**Information S1**)  Analysis of cardiac and developmental expression and gene-trap events for the AKAP family. A literature review was conducted to identify AKAPs expressed in cardiac tissue and that have cardiac phenotypes in cell culture or animals. The type of cardiac phenotype is indicated: Hyper = hypertrophy, Ca2+ = calcium regulation, K+ = potassium regulation, Dev = development. Publicly available microarray data sets were mined to determine the expression of AKAPs during mouse development and embryonic stem (ES) cell differentiation. Absolute fold changes are reported when greater than 1.8, and expressed, but unchanged, genes are marked as present (P). The number of uniquely trapped exons for each AKAP gene is indicated.(DOC)  Click here for additional data file
Genes (14): AKAP1 AKAP10 AKAP11 AKAP12 AKAP13 AKAP14 AKAP3 AKAP4 AKAP5 AKAP6 AKAP7 AKAP8 AKAP9 PALM2AKAP2
